Paper: PMC12220005
Gene lists read by software from the paper's tables and supplementary files (Rummagene). Names were converted to human gene symbols, whatever the organism studied; row order is not kept.

Column: 12937_2025_Article_1173.nxml-Table_7-Exposure
Genes (66): ACP1, ACP5, ADAMTS5, ADGRE2, ADIPOQ, AGRP, APCS, APMAP, ARHGAP1, ART4, ATP1B2, CCDC126, CEL, CKM, CNTFR, CNTN1, CPB2, CPNE1, CRIPTO, CRYZ, CST7, DNAJC30, ENPP5, ENTPD1, ENTPD5, FAM171B, FAM3B, FCGR2B, FCN1, FCN3, GSTA1, IFI16, IGFLR1, IL12RB1, IL18RAP, IL27, ITIH1, KLK8, KNG1, LAMC2, LGALS3, LHB, METTL24, MGP, MRC2, MXRA7, NTN4, PCBD1, PCOLCE, PCSK7, PDCD1LG2, POFUT3, PPIL1, PRXL2A, PTN, RARRES2, RECQL, RELT, SEMA4D, SERPING1, SIGLEC14, ST3GAL6, THSD1, TMEM132D, TPST1, TREML2

Column: 12937_2025_Article_1173.nxml-Table_8-Exposure; 12937_2025_1173_MOESM12_ESM.xlsx-Sheet1-Exposure
Genes (22): ACP1, ADGRE2, ADIPOQ, CST7, DNAJC30, FAM3B, FCGR2B, FCN1, IGFLR1, ITIH1, LAMC2, LGALS3, LHB, MGP, MRC2, MXRA7, NTN4, PDCD1LG2, PPIL1, PTN, THSD1, TREML2

Column: 12937_2025_1173_MOESM11_ESM.xlsx-Sheet1-Exposure
Genes (782): ABO, ACE, ACHE, ACP1, ACP5, ACP6, ADA2, ADAM12, ADAM19, ADAM22, ADAM23, ADAMTS13, ADAMTS5, ADGRE2, ADH4, ADH5, ADH7, ADIPOQ, ADM, AFM, AFP, AGRP, AGT, AHSG, AKR1A1, AKR1B1, AKR1C1, AKR7A2, ALCAM, ALDH3A1, ALPG, ALPP, AMY1A, AMY2B, ANG, ANGPTL1, ANXA1, ANXA2, AOC1, AP1G2, APCS, APMAP, APOA1, APOA5, APOB, APOBEC3G, APOE, APOF, APOH, APOL1, ARFIP1, ARHGAP1, ARSB, ART3, ART4, ASIP, ASPH, ASPN, ATP1B2, AZU1, B3GALT6, B3GAT3, B3GLCT, B3GNT8, B4GALT1, B4GALT2, B4GALT6, BCAN, BCHE, BOC, BPI, BPIFA2, BPIFB1, BPNT2, BST1, BTD, BTNL8, C1QC, C1QL1, C1QTNF3, C1QTNF5, C1R, C1RL, C1orf56, C3, C4BPA, C5, C7, C9, CA1, CA10, CA13, CA3, CA6, CA8, CACNA2D3, CALCOCO2, CAPG, CASP3, CAT, CBLN1, CBLN4, CBR1, CBR3, CCDC126, CCL14, CCL15, CCL16, CCL18, CCL23, CCL25, CCL27, CCL3, CCL3L1, CCL4, CCL4L1, CCL5, CCL7, CCL8, CCN2, CCN4, CCN5, CCNH, CD109, CD14, CD177, CD200R1, CD274, CD300A, CD300C, CD300E, CD33, CD48, CD55, CD59, CD5L, CD7, CD8A, CDCP1, CDH11, CDNF, CDON, CEL, CFH, CFHR1, CFHR4, CFHR5, CFI, CHI3L1, CHIT1, CHL1, CHRDL2, CHST12, CHST9, CKM, CLEC11A, CLEC12A, CLEC1B, CLEC3B, CLEC4C, CLIC5, CLMP, CLN5, CLPS, CNDP1, CNP, CNTFR, CNTN1, CNTN2, CNTN4, CNTN5, CNTNAP2, COCH, COL15A1, COL18A1, COL6A1, COLEC11, COLEC12, CP, CPA4, CPB1, CPB2, CPM, CPNE1, CPQ, CPXM1, CPZ, CREB3L4, CREG1, CRELD1, CRHBP, CRIPTO, CRISP2, CRISPLD2, CRLF1, CROT, CRP, CRTAC1, CRTAM, CRYZ, CSF1, CSF2RB, CSGALNACT2, CST1, CST2, CST3, CST4, CST5, CST6, CST7, CTRB1, CTSB, CTSC, CTSD, CTSF, CTSH, CTSS, CX3CL1, CXCL1, CXCL10, CXCL11, CXCL16, CXCL6, CYB5D2, CYTL1, DAPK2, DCBLD2, DEFA1, DEFB1, DEFB104A, DKK1, DKK2, DKK3, DLK1, DLL1, DNAJC30, DNER, DPEP1, DPP7, DPT, DSC2, DSG2, DUT, DYNLL2, EBI3, ECH1, ECM1, EDAR, EFEMP1, EGF, EMILIN3, ENDOU, ENPP5, ENPP7, ENTPD1, ENTPD5, EPHA1, EPHA2, EPHB2, EPHB6, ERAP1, ERAP2, ERLEC1, ERO1B, ESAM, ESD, EVA1C, F10, F11, F13B, F5, F7, FABP1, FAH, FAM151A, FAM171B, FAM20A, FAM3B, FAM3D, FAS, FBLN1, FCER2, FCGR2B, FCGR3B, FCN1, FCN2, FCN3, FCRL1, FCRL3, FCRL4, FCRL6, FETUB, FGF2, FGFBP3, FGFR3, FGL1, FKBP7, FLRT2, FLRT3, FLT4, FMOD, FN1, FRZB, FSTL1, FTCD, FUT3, FUT5, FUT8, GAA, GALNT16, GALP, GDF15, GDI2, GFRA1, GFRA2, GFRAL, GGH, GHR, GKN2, GLCE, GLO1, GLRX2, GLTPD2, GNLY, GNMT, GNPTG, GNRH2, GP1BA, GP5, GP6, GPC1, GPC5, GPNMB, GPX7, GRAMD1C, GRN, GSN, GSTA1, GSTM3, GSTO1, GSTP1, GZMB, GZMM, H6PD, HAVCR1, HAVCR2, HBZ, HDGF, HDHD2, HGF, HGFAC, HIBCH, HP, HPGDS, HPSE, HPX, HRG, HS6ST1, HSD17B14, HSP90B1, HSPB1, ICAM1, ICAM5, ICOSLG, IDO1, IDUA, IFI16, IFNAR1, IFNLR1, IGDCC4, IGF2R, IGFBP3, IGFBP5, IGFBP7, IGFLR1, IGLL1, IL10RB, IL11RA, IL12B, IL12RB1, IL12RB2, IL15RA, IL16, IL17RA, IL17RB, IL17RD, IL18, IL18R1, IL18RAP, IL1R1, IL1R2, IL1RAP, IL1RN, IL23R, IL27, IL27RA, IL33R, IL36R, IL5RA, IL6R, IL6ST, IL7, IL7R, INPP5B, ISG15, ISLR2, ITIH1, ITIH2, ITIH3, ITIH5, JAM3, JAML, KDR, KIAA1549L, KIAA2013, KLK10, KLK11, KLK12, KLK13, KLK14, KLK6, KLK7, KLK8, KLKB1, KLRB1, KNG1, KYAT3, KYNU, LAG3, LAMC2, LANCL1, LBP, LCT, LEAP2, LECT2, LEPR, LGALS2, LGALS3, LGALS3BP, LGALS4, LGALS9, LGMN, LHB, LILRA3, LILRA4, LILRA5, LILRA6, LILRB1, LILRB2, LILRB5, LIPN, LMAN2L, LMNB1, LPA, LRIG3, LRP11, LRP12, LRP8, LRPAP1, LRRC15, LRRC4C, LRRN1, LSAMP, LTF, LY9, LYVE1, LYZ, MAN1A2, MAN1C1, MAN2B2, MANBA, MANEA, MANF, MANSC1, MANSC4, MAPK13, MAPKAPK2, MATN4, MBL2, MCAM, METTL24, MFAP2, MFGE8, MGAT2, MGAT4B, MGP, MIA, MMP1, MMP10, MMP12, MMP3, MMP7, MMP8, MMP9, MPO, MRC2, MSMB, MST1, MTHFS, MTRF1L, MXRA7, MYORG, NAAA, NAGK, NAGPA, NCAM1, NCAM2, NCR1, NEGR1, NELL1, NEO1, NFASC, NID2, NLGN2, NMB, NMRAL1, NOG, NPNT, NPPB, NPTX1, NPTXR, NPW, NQO1, NQO2, NRP1, NRP2, NT5C, NTM, NTN1, NTN4, NTNG1, NTRK3, NUDT12, NUDT9, OAF, OAS1, OBP2B, OLFM1, OLFM2, ORM1, OSCAR, OSMR, OXT, PAM, PATE4, PCBD1, PCDH9, PCOLCE, PCOLCE2, PCSK1, PCSK7, PCSK9, PCYOX1, PDCD1LG2, PDCD5, PDE5A, PDGFD, PDGFRB, PDIA3, PDIA5, PDK1, PDLIM4, PEAR1, PEBP1, PENK, PF4V1, PGLYRP1, PGLYRP2, PGM1, PI3, PIANP, PIGR, PIP, PKDCC, PLA2G2A, PLA2R1, PLAT, PLAU, PLAUR, PLEKHA7, PLG, PLXNA1, PLXNB2, PLXNC1, PNLIPRP2, POFUT1, POFUT3, POGLUT1, POGLUT3, POMGNT2, PON1, POSTN, PPA1, PPID, PPIE, PPIL1, PPT1, PRCP, PRDX6, PREP, PROK2, PRSS22, PRSS57, PRTN3, PRXL2A, PSAP, PSAPL1, PSG3, PSG4, PSMB1, PTGDS, PTGFRN, PTGR1, PTHLH, PTN, PTPRU, PXDN, PYY, PZP, QDPR, QPCT, QPCTL, QSOX1, QSOX2, RAB6B, RARRES1, RARRES2, RBP4, RECQL, REG1A, REG3G, REG4, RELT, RET, RETN, RFESD, RGMA, RGMB, RIDA, RMDN1, RNASE1, RNASE2, RNASE3, RNASE4, RNASE6, RNPEP, ROR1, RPN1, RRM2B, RSPO3, RSPO4, RTN4R, S100A4, S100A7, SAA1, SCARA5, SCARF1, SCARF2, SCG3, SCUBE1, SECTM1, SELL, SELP, SELPLG, SEMA3C, SEMA3E, SEMA3G, SEMA4C, SEMA4D, SEMA5A, SERPINA1, SERPINA10, SERPINA11, SERPINA3, SERPINA4, SERPINE2, SERPINF1, SERPINF2, SERPING1, SFRP4, SFTPB, SHANK3, SHBG, SHMT1, SIGLEC12, SIGLEC14, SIGLEC6, SIGLEC7, SIGLEC9, SIRPA, SIRPB1, SIRPG, SLAMF7, SLITRK3, SMOC1, SMPD1, SMPDL3A, SNCA, SOD3, SPARCL1, SPATA20, SPINK1, SPINK2, SPINK5, SPINK6, SPINT2, SPINT3, SPOCK2, SPOCK3, SPON1, SPON2, SRL, ST3GAL1, ST3GAL6, ST6GALNAC6, SULT2A1, SVEP1, SWAP70, TAPBPL, TCN1, TCN2, TEK, TEPSIN, TF, TFF1, TGFB1, TGFBI, THBS2, THBS4, THSD1, TIE1, TIMP2, TIMP3, TIMP4, TIRAP, TMEM106B, TMEM132A, TMEM132C, TMEM132D, TMEM190, TNC, TNFAIP6, TNFRSF10B, TNFRSF11A, TNFRSF19, TNFRSF1B, TNFRSF6B, TNFSF14, TPST1, TPST2, TREM1, TREM2, TREML1, TREML2, TXNDC15, TYMP, TYRO3, UBASH3B, UCMA, UGT1A6, ULBP3, UNC5C, UNC5D, UROS, UST, UXS1, VAV1, VEGFA, VEGFC, VIT, VSIR, VTN, VWA2, VWC2, WARS1, WFDC1, WFDC5, WFIKKN1, WFIKKN2, XCL1, XXYLT1, ZG16B

Column: 12937_2025_1173_MOESM11_ESM.xlsx-Sheet1-ENSEMBL
Genes (778): ABO, ACE, ACHE, ACP1, ACP5, ACP6, ADA2, ADAM12, ADAM19, ADAM22, ADAM23, ADAMTS13, ADAMTS5, ADGRE2, ADH4, ADH5, ADH7, ADIPOQ, ADM, AFM, AFP, AGRP, AGT, AHSG, AKR1A1, AKR1B1, AKR1C1, AKR7A2, ALCAM, ALDH3A1, ALPG, ALPP, AMY1A, AMY2B, ANG, ANGPTL1, ANXA1, ANXA2, AOC1, AP1G2, APCS, APMAP, APOA1, APOA5, APOB, APOBEC3G, APOE, APOF, APOH, APOL1, ARFIP1, ARHGAP1, ARSB, ART3, ART4, ASIP, ASPH, ASPN, ATP1B2, AZU1, B3GALT6, B3GAT3, B3GLCT, B3GNT8, B4GALT1, B4GALT2, B4GALT6, BCAN, BCHE, BOC, BPI, BPIFA2, BPIFB1, BPNT2, BST1, BTD, BTNL8, C1QC, C1QL1, C1QTNF3, C1QTNF5, C1R, C1RL, C1orf56, C3, C4BPA, C5, C7, C9, CA1, CA10, CA13, CA3, CA6, CA8, CACNA2D3, CALCOCO2, CAPG, CASP3, CAT, CBLN1, CBLN4, CBR1, CBR3, CCDC126, CCL14, CCL16, CCL18, CCL23, CCL25, CCL27, CCL3, CCL3L3, CCL4, CCL5, CCL7, CCL8, CCN2, CCN3, CCN4, CCN5, CCNH, CD109, CD14, CD177, CD200R1, CD274, CD300A, CD300C, CD300E, CD33, CD48, CD55, CD59, CD5L, CD7, CD8A, CDCP1, CDH11, CDNF, CDON, CEL, CFH, CFHR1, CFHR4, CFHR5, CFI, CHI3L1, CHIT1, CHL1, CHRDL2, CHST12, CHST9, CKM, CLEC11A, CLEC12A, CLEC1B, CLEC3B, CLEC4C, CLIC5, CLMP, CLN5, CLPS, CNDP1, CNTFR, CNTN1, CNTN2, CNTN4, CNTN5, CNTNAP2, COCH, COL15A1, COL18A1, COL6A1, COLEC11, COLEC12, CP, CPA4, CPB1, CPB2, CPM, CPNE1, CPQ, CPXM1, CPZ, CREB3L4, CREG1, CRELD1, CRHBP, CRIPTO, CRISP2, CRISPLD2, CRLF1, CROT, CRP, CRTAC1, CRTAM, CRYZ, CSF1, CSF2RB, CSGALNACT2, CST1, CST2, CST3, CST4, CST5, CST6, CST7, CTRB1, CTSB, CTSC, CTSD, CTSF, CTSH, CTSS, CX3CL1, CXCL1, CXCL10, CXCL11, CXCL16, CXCL6, CYB5D2, CYTL1, DAPK2, DCBLD2, DEFA1, DEFB1, DEFB104A, DKK1, DKK2, DKK3, DLK1, DLL1, DNAJC30, DNER, DPEP1, DPP7, DPT, DSC2, DSG2, DUSP13B, DUT, DYNLL2, EBI3, ECH1, ECM1, EDAR, EFEMP1, EGF, EMILIN3, ENDOU, ENPP5, ENPP7, ENTPD1, ENTPD5, EPHA1, EPHA2, EPHB2, ERAP1, ERAP2, ERLEC1, ERO1B, ESAM, ESD, EVA1C, F10, F11, F13B, F5, F7, FABP1, FAH, FAM151A, FAM171B, FAM20A, FAM3B, FAM3D, FAS, FBLN1, FCER2, FCGR2B, FCGR3B, FCN1, FCN2, FCN3, FCRL1, FCRL3, FCRL4, FCRL6, FETUB, FGF2, FGFBP3, FGFR3, FGL1, FKBP7, FLRT2, FLRT3, FLT4, FMOD, FN1, FRZB, FSTL1, FTCD, FUT3, FUT5, FUT8, GAA, GALNT16, GALP, GDF15, GDI2, GFRA1, GFRA2, GFRAL, GGH, GHR, GKN2, GLCE, GLO1, GLRX2, GLTPD2, GNLY, GNMT, GNPTG, GNRH2, GP1BA, GP5, GP6, GPC1, GPC5, GPNMB, GPX7, GRAMD1C, GRN, GSN, GSTA1, GSTM3, GSTO1, GSTP1, GZMB, GZMM, H6PD, HAVCR1, HAVCR2, HBZ, HDGF, HDHD2, HGF, HGFAC, HIBCH, HP, HPGDS, HPSE, HPX, HRG, HS6ST1, HSD17B14, HSP90B1, HSPB1, ICAM1, ICAM5, ICOSLG, IDO1, IDUA, IFI16, IFNAR1, IFNLR1, IGDCC4, IGF2R, IGFBP3, IGFBP5, IGFBP7, IGFLR1, IGLL1, IL10RB, IL11RA, IL12B, IL12RB1, IL12RB2, IL15RA, IL16, IL17RA, IL17RB, IL17RD, IL18, IL18R1, IL18RAP, IL1R1, IL1R2, IL1RAP, IL1RN, IL23R, IL27, IL27RA, IL33R, IL36R, IL5RA, IL6R, IL6ST, IL7, IL7R, INPP5B, ISG15, ISLR2, ITIH1, ITIH2, ITIH3, ITIH5, JAM3, JAML, KDR, KIAA1549L, KIAA2013, KLK10, KLK11, KLK12, KLK13, KLK14, KLK6, KLK7, KLK8, KLKB1, KLRB1, KNG1, KYAT3, KYNU, LAG3, LAMC2, LANCL1, LBP, LCT, LEAP2, LECT2, LEPR, LGALS2, LGALS3, LGALS3BP, LGALS4, LGALS9, LGMN, LHB, LILRA4, LILRA5, LILRA6, LILRB1, LILRB2, LILRB5, LIPN, LMAN2L, LMNB1, LPA, LRIG3, LRP11, LRP12, LRP8, LRPAP1, LRRC15, LRRC4C, LRRN1, LSAMP, LTF, LY9, LYVE1, LYZ, MAN1A2, MAN1C1, MAN2B2, MANBA, MANEA, MANSC1, MANSC4, MAPK13, MAPKAPK2, MATN4, MBL2, MCAM, METTL24, MFAP2, MFGE8, MGAT2, MGAT4B, MGP, MIA, MMP1, MMP10, MMP12, MMP3, MMP7, MMP8, MMP9, MPO, MRC2, MSMB, MST1, MTHFS, MTRF1L, MXRA7, MYORG, NAAA, NAGK, NAGPA, NCAM1, NCAM2, NCR1, NEGR1, NELL1, NEO1, NFASC, NID2, NLGN2, NMB, NMRAL1, NOG, NPNT, NPPB, NPTX1, NPTXR, NPW, NQO1, NQO2, NRP1, NRP2, NT5C, NTM, NTN1, NTN4, NTNG1, NTRK3, NUDT12, NUDT9, OAF, OAS1, OBP2B, OLFM1, OLFM2, ORM1, OSCAR, OSMR, OXT, PAM, PATE4, PCBD1, PCDH9, PCOLCE, PCOLCE2, PCSK1, PCSK7, PCSK9, PCYOX1, PDCD1LG2, PDCD5, PDE5A, PDGFD, PDGFRB, PDIA3, PDIA5, PDK1, PDLIM4, PEAR1, PEBP1, PENK, PF4V1, PGLYRP1, PGLYRP2, PGM1, PI3, PIANP, PIGR, PIP, PKDCC, PLA2G2A, PLA2R1, PLAT, PLAU, PLAUR, PLEKHA7, PLG, PLXNA1, PLXNB2, PLXNC1, PNLIPRP2, POFUT1, POFUT3, POGLUT1, POGLUT3, POMGNT2, PON1, POSTN, PPA1, PPID, PPIE, PPIL1, PPT1, PRCP, PRDX6, PREP, PROK2, PRSS22, PRSS57, PRTN3, PRXL2A, PSAP, PSAPL1, PSG3, PSG4, PSMB1, PTGDS, PTGFRN, PTGR1, PTHLH, PTN, PTPRU, PXDN, PYY, PZP, QDPR, QPCT, QPCTL, QSOX1, QSOX2, RAB6B, RARRES1, RARRES2, RBP4, RECQL, REG1A, REG3G, REG4, RELT, RET, RETN, RFESD, RGMA, RGMB, RIDA, RMDN1, RNASE1, RNASE2, RNASE3, RNASE4, RNASE6, RNPEP, ROR1, RPN1, RRM2B, RSPO3, RSPO4, RTN4R, S100A4, S100A7, SAA1, SCARA5, SCARF1, SCARF2, SCG3, SCUBE1, SECTM1, SELL, SELP, SELPLG, SEMA3C, SEMA3E, SEMA3G, SEMA4C, SEMA4D, SEMA5A, SERPINA1, SERPINA10, SERPINA11, SERPINA3, SERPINA4, SERPINE2, SERPINF1, SERPINF2, SERPING1, SFRP4, SFTPB, SHANK3, SHBG, SHMT1, SIGLEC12, SIGLEC14, SIGLEC6, SIGLEC7, SIGLEC9, SIRPA, SIRPB1, SIRPG, SLAMF7, SLITRK3, SMOC1, SMPD1, SMPDL3A, SNCA, SOD3, SPARCL1, SPATA20, SPINK1, SPINK2, SPINK5, SPINK6, SPINT2, SPINT3, SPOCK2, SPOCK3, SPON1, SPON2, SRL, ST3GAL1, ST3GAL6, ST6GALNAC6, SULT2A1, SVEP1, SWAP70, TAPBPL, TCN1, TCN2, TEK, TEPSIN, TF, TFF1, TGFB1, TGFBI, THBS2, THBS4, THSD1, TIE1, TIMP2, TIMP3, TIMP4, TIRAP, TMEM106B, TMEM132A, TMEM132C, TMEM132D, TMEM190, TNC, TNFAIP6, TNFRSF10B, TNFRSF11A, TNFRSF19, TNFRSF1B, TNFRSF6B, TNFSF14, TPST1, TPST2, TREM1, TREM2, TREML1, TREML2, TXNDC15, TYMP, TYRO3, UBASH3B, UCMA, UGT1A6, ULBP3, UNC5C, UNC5D, UROS, UST, UXS1, VAV1, VEGFA, VEGFC, VIT, VSIR, VTN, VWA2, VWC2, WARS1, WFDC1, WFDC5, WFIKKN1, WFIKKN2, XCL1, XXYLT1, ZG16B
